Paper: PMC3978711
Source: Rummagene, which extracts columns of genes from supplementary tables. Genes are given as human symbols even where the study used another organism, and not in the table's order.

Column: ar4355.pdf-5-Antibody
Genes (6): ALCAM, CD14, CD34, CD44, PTPRC, THY1
